Source: Rummagene, which extracts columns of genes from supplementary tables. Genes are given as human symbols even where the study used another organism, and not in the table's order.

Genes (10): C7, C3, C4A, SUPT20H, C9, C12orf57, C6, PLAC8, C5, C2
Column: materials-16-02805.nxml--Unnamed_0
Caption: A5, Table A6, Table A7, Table A8, Table A9, Table A10, Table A11 and **Table A12**  Mean Cell’s Feret diameter (dC) of CFF samples of 30 PPI, 50 PPI and 60 PPI from supplier CCountsC1C2C3C4C5C6C7C8C9C10C11C12C13C14C15

Paper: PMC10095778
